Source: Rummagene, which extracts columns of genes from supplementary tables. Genes are given as human symbols even where the study used another organism, and not in the table's order.

Genes (1789): EDEM3, CEP350, BNIP3L, DYRK2, PRRG1, COL10A1, USO1, TCF12, DCUN1D1, CRNKL1, SOCS5, SNTB2, LUC7L3, DKK2, IL33, ZBTB38, SERTAD2, OXR1, RALB, ZNF175, NKRF, HRK, RMND5A, SF1, UTP18, PLCL2, RBM12, TRIP11, CXCL14, CRYBG3, ARHGEF3, CD300A, RCBTB1, DCAF10, DDX6, APOE, OR2B6, MFSD1, CEP68, ZC3H11A, CETN3, USP48, PCDHB3, USP6NL, ERP44, PDCD1LG2, CNTLN, CHI3L1, RGL1, GMPS, COMMD8, CHL1, LAX1, LANCL1, IL7R, IKZF5, ZFP30, GBE1, UBASH3A, VEZF1, SCML1, VBP1, PSMB9, DENND1B, IPCEF1, C1GALT1, ACSL3, TBL1XR1, LMNB1, GGPS1, CD40LG, ZNF140, ADAMDEC1, OR7C1, HSPA1L, CSNK1G3, TMA16, HLTF, CRIPT, PLSCR2, ABHD3, DAZ1, FYB1, RAG1, TRIM13, EPHA3, CD1B, CCP110, CREB1, PIK3R1, RET, NUFIP1, GEMIN2, GNA13, TOMM70, TULP4, GTF2H1, NSL1, OR51E2, U2SURP, SLAMF8, TNFAIP6, SAMD9, SOD2, CDR2, FOXN3, DISC1, TMEM70, PRPH, BTAF1, PHF20L1, CLEC2D, DNM1L, NRIP1, NIBAN1, TMEM106B, XYLT1, ANKRD46, MGAT2, APPBP2, SRGAP2, CERT1, ZNF780B, GPR22, XCL2, ANKRD12, MTDH, MMP13, CST7, MTR, SNRK, KNG1, CHIT1, CSE1L, SHOX2, YY1, AFG2B, GABRP, CCNJ, PUM2, CCDC102B, AGTPBP1, XPO1, VNN1, ARMCX1, SUMO4, TAB2, HNRNPH2, IFIT2, GDAP1, GM2A, TSC22D1, STK38L, WDR43, ENTR1, NAA38, H4C11, EGLN3, FGF7, RNF125, WASF2, TRAK2, SLC28A3, LTF, TTC33, PMS1, IL15, LEF1, CNTN5, RAD23B, SPIB, TNFRSF4, INPP5D, RFC4, RDX, ZDHHC13, P2RX7, IL26, TAF2, FMR1, GNPAT, NRCAM, SSX5, ZNF197, METTL18, ASAP1, ZNF223, EEA1, MSTN, CPOX, HTR2B, RLIM, RPS5, TRIM52, ZNF134, BPTF, SERBP1, PLCG2, HLA-F, SMC2, TCF4, BMAL2, ADGRL4, ERCC4, SOX5, IMPA1, TSPAN2, FSCN3, THAP1, ITPR2, KCNJ13, CDH17, HSD3B2, CD247, MED14, PPP1R3D, CUL3, HIF1A, TAF4, OR52A1, KPNA4, THUMPD1, PRPS2, CABP5, SEMA3C, RPAP2, PTTG1IP, ABCD2, FAM13B, NCOA2, TMEM33, TMLHE, GNGT1, HS3ST3B1, MS4A5, UBE2K, SNCA, IL32, CAMLG, NMT2, AP4S1, PEG3, RPP14, SLC2A1, CCNG1, NCK1, CSTF2T, SPEN, CAMSAP2, TDP1, FASTKD3, MTF2, H2AC11, SLC30A4, KCNJ2, LPGAT1, CTR9, APOL1, PSG2, BICC1, SPRR2D, APAF1, KCNJ1, MMP1, CCNA2, AGL, FUT4, SEC23IP, AGO3, BLNK, VRK2, SMAP1, PCDHGB6, PHACTR2, UBP1, ACTR6, PPM1A, STXBP3, PRKAR2B, RUNX2, CHD7, SLC1A3, CDK19, CILP, PRPF39, KLF3, KCNA1, BCL2, TGDS, CUL4B, POU3F4, USP47, CLINT1, PPP1CC, CKAP2, PCP4, APPL1, PLA2G2D, GART, CREBZF, KRT20, CEP83, PEA15, ZNF254, NBN, RBBP6, TASOR, NUP54, CALD1, SMC5, RB1, GCA, HMGB1, EIF1B, SKP2, ZNF253, BLTP3B, ADD2, NCR3, UBE2B, BPIFA1, TSHZ2, MICU2, COCH, RASA2, BTBD1, ORC4, SLC35A3, BCL11A, SPG11, ZNF141, EIF3A, PCSK1, PPP2R5E, PLSCR1, TNFSF4, EIF1AX, TUBD1, MTREX, EXT2, CLDN8, APBA1, GZMH, FRAT2, GPR19, GSDME, SEC22B, PIK3CA, GLMN, CHM, FBXO5, CCDC91, G3BP1, PPP3CA, MAN1A2, PLCB1, MAB21L1, PTPN22, EGFR, KIF2A, CD72, CNIH3, FNIP1, ABI1, GRM6, POU2F2, RECK, ETNK1, SPART, ANKRD26, PPM1B, ERO1A, UBXN7, RPS6KB1, ATOX1, SPAST, INTS6, TNFRSF8, SET, EGLN1, LSM5, HLA-G, GPR68, CENPQ, ZNF471, CCPG1, ZNF343, GGH, TMEM47, ARHGAP25, TMF1, RARB, MACO1, NDUFS1, BTN3A2, RAP2B, MCMBP, ZNF639, ZNF107, ASB7, PI15, CCR2, PLXNC1, NEK1, PDCD10, OFD1, MRPL35, SNX4, CR1, IL17A, CDC73, ZNF706, ITFG1, SARAF, SIRPG, SUCLA2, PDS5B, AKAP7, ELF2, HECA, C1GALT1C1, IGSF6, TMEM38B, RFC5, GABRB3, CUL4A, ST8SIA1, ZNF430, OMG, LCK, FPGT, PTH, ZNF148, ICE2, CDH10, FBXW10B, FAP, TNPO1, HAT1, GPR18, ZKSCAN7, TLR1, FAM135A, ATF1, SH2D1A, ZNF573, FDX1, B3GALT2, SLC4A7, MRPS30, MAP3K5, PPIP5K2, P2RY13, USP6, CCRL2, TRPM8, PRF1, ZC3H13, PACC1, LAMTOR3, ZNF780A, MBOAT2, PPARGC1B, ST8SIA4, LUZP2, TRIM23, TNFAIP8, ADAM7, VAMP4, ATXN3, SIRT1, CHORDC1, SMARCAL1, SERPINB9, ITCH, ZBTB35, BRAF, ASXL3, TMEM123, PSIP1, CXCL6, CD48, TMCO6, TEX11, ZNF623, CNOT4, GMCL1, TRAF1, RMDN1, ASXL2, FUT9, HDAC2, PIBF1, CEP162, LY96, COG2, KCND2, PPP2R2A, CYB5R4, CINP, BICD1, HAUS6, AKT3, GULP1, SPIN1, HSPA6, EFR3A, ATP8B4, ZNF280D, PRDM10, YTHDF2, TMEM135, ATRX, ADNP, KLF12, CP, SGCB, LXN, YIPF4, DUSP11, XRCC4, KDM6A, ASPH, ITM2B, BUB3, SRPK2, GIMAP4, MSANTD3-TMEFF1, SOS1, TFEC, UBFD1, SMAD1, ZNF195, GPSM3, TRMT1L, ARL5A, INPP4B, SPC25, TRPS1, HTR1F, PTGDR, GPR171, SIM1, PYHIN1, SERPINB3, CMKLR1, LRP12, CLCN5, CD96, GP1BA, DNAJB14, HOXA1, AP3M2, ASB8, PIKFYVE, PARP8, RNF111, CYP24A1, KIR3DL1, CD8A, VNN2, TBX21, ST18, MBNL3, TMEM255A, ANAPC5, ADAM23, CROT, GZMB, USP46, RNF44, TEX30, PHF14, FBXO21, DIPK1A, TIMM9, HCFC2, SULT2A1, PIPOX, CTNND2, DTWD1, EEF1AKMT3, CCL19, UBR5, SOAT1, MLLT10, WASHC4, TRAF3IP3, SLAMF1, RFK, ZMYM2, CDYL, WDR3, BTN3A1, RPL3L, NLK, PCMTD2, DAAM1, FRMPD4, CD6, OBI1, SGMS1, TOPBP1, DYRK4, HERC4, RNASEL, DOCK10, ZXDA, ZWILCH, CASP8AP2, TBPL1, RCN2, IRF2, TBX6, CXCR6, UQCRB, ASF1A, PLAA, RPP30, FLT1, AASDHPPT, RALA, DDX60, SRPK1, URI1, FRK, IL2RG, ACADM, NDFIP1, TRIM2, STRN, RNF13, MAD2L1, INCENP, HDAC4, TWF1, SYCP2, IL12RB2, TBK1, PPP1R16B, MEP1A, SRSF10, PCNA, RANBP6, TRAT1, ITGB3BP, STAT4, CDK17, STAT1, FCHSD2, TLR7, MTMR9, SERPINB7, PITPNC1, APOBEC3G, RALGPS2, PDP1, FGL2, NEMF, TBC1D19, TFAM, ELK3, INTS8, SH3BGRL, NASP, PFDN4, TCFL5, ATP6V1C1, SLC35E2B, SULF1, CCDC15, ZNF614, PRKX, CDC23, CLIC2, CDK6, AK4, TMED7, PDHX, FOXN2, PTPN9, ZNF518A, TRPC1, RTP4, SART3, PRKD3, RB1CC1, KIF5B, ETAA1, SMCHD1, IRAG2, CTBP2, BMI1, GUCA2A, AIM2, ADAM22, IL24, BBS7, ZNF585B, SAXO6, NUDT11, CAMK4, THSD7A, CCL8, TNRC6B, WDHD1, ZFYVE16, ATG2B, KIR2DL4, DENND5B, ZNF721, PTGES3, TDO2, BTBD8, ZNF667, RNASEH2B, GBA3, DMXL1, SENP7, UGDH, MITF, QSER1, EIF3M, GZMK, CLNS1A, MKRN1, GNLY, TNFSF14, QPCT, CNGB3, SDHD, PRKRA, RMI1, TSNAX, PEX1, GATA3, YME1L1, TESPA1, LILRB4, ZNF548, OPTN, RAPGEF6, DNAJC24, VPS13A, SH3PXD2A, LCP2, ANGEL2, EIF3E, ESF1, POLI, DNAJB4, GCLC, CDH11, CEPT1, MARCKSL1, PLAGL1, SCN11A, RCBTB2, PTER, LHX2, CCL4, BBIP1, TMEM156, SEC23A, ITPRID2, NELL2, SLC1A6, FXYD6, ATP10D, RO60, BET1, WDFY3, LUZP1, IKZF1, ZNF354A, CDK1, YPEL1, RBM39, GRM7, HLA-E, ZNF532, IL21R, ARHGAP15, NECTIN1, MBTD1, COPS4, GTF2A1, GTF3C3, BNC2, TMCC1, WIPF1, GPATCH2, ZNF345, NEK4, FBXO28, MED7, BCL10, MAGEA3, ZNF302, LGALS2, CCL7, UBA5, ENOPH1, TMEM209, IDO1, SMC6, FYN, ZNF415, NR1H3, SINHCAF, AMPH, KPNA5, TIA1, SNX6, XPOT, TAS2R14, GBP1, RAB21, VASH2, CBLB, HLA-DOB, PURG, RBM7, MFF, ARHGAP26, UTP25, FBXO11, DNTTIP2, ITK, SYT11, SPICE1, FLI1, ZIC3, RNF2, NFAT5, R3HDM1, SOX11, TFEB, NOX4, RPIA, NCOA3, ARMC1, DAZL, ACTR3, RIN2, WWTR1, TRMT61B, ZNF587, HS3ST3A1, OR1A1, NDUFB5, GZMA, GYPA, GIGYF2, MYCL, AIDA, KIN, RPS19, HRH1, EIF3J, ZNF12, BACH1, GLRA3, TBR1, IL37, TSPYL5, KANSL1L, CD160, GUCY1B1, RPE, TBC1D8B, CD40, MCC, RAB33B, ZNF652, IFNGR2, ID2, IFNA7, AP1S2, LAP3, MYCN, FAABTP, ENTPD1, TMEM45A, TCERG1, GPR137B, SERINC3, ACTL6A, MIA3, IRF1, PLA2G4C, WWP1, PKN2, HSPA13, LPAR6, MAGEA8, PLCL1, PURA, TLL1, ETV7, ITGA6, NIPSNAP3B, CR2, BCL7A, BZW1, DNAJC16, METTL9, BRWD1, IKZF3, ASTE1, RPAP3, LRRC40, KNL1, C2CD5, NANOGP8, DDX46, TRMT13, ATP6AP2, TNFSF11, CRBN, RAD54B, RAN, SAP30, HOMER1, ZBTB33, ERBIN, SERPINI1, ZMYM1, ADAM12, RGPD5, GIMAP6, TAF7, PLGLB2, B2M, FGF13, CCL1, TGIF2, UFL1, RRP1B, FGD6, ERI2, ANXA13, IPO5, CRIM1, HNRNPD, GALNT1, DCK, EIF5B, TAF4B, USP8, B3GNT2, KCTD3, ZNF529, ZNF287, GREM1, ITGAV, RBM26, TLR3, ZNF227, ZNF200, KLRD1, PDE3B, EVI2A, HHEX, ZNF711, RPL24, AGO1, CEP192, FZD1, SEMA3A, RGS17, STAG2, HNRNPA0, ARL15, HCRTR2, KCTD9, BIRC3, ENPP1, HELLS, PPP1R2B, RNF138, AZIN1, CHMP5, RRN3, SIGLEC15, B4GALT6, ADO, MMP10, FNDC3A, FGF2, PADI3, BAALC, MCM6, NFKBIE, POGLUT1, AKAP11, SEC14L2, KLHL7, FRMD4A, NDUFA8, KPNB1, ARHGAP28, FAN1, DLAT, UBA2, UCHL5, HNF4G, ADA2, MBTPS2, JRKL, NMI, USP25, TIAM1, LATS1, FASLG, PTEN, ERAP1, TAX1BP1, IPO7, CYP2A13, NME8, RUNX3, ZFX, MPZ, SYNDIG1, GALNT7, ARL4C, CAPZA2, APOL2, ZNF124, WDR76, RIF1, P2RY14, PPP1CB, BCAP29, HSD11B1, CD2AP, SBF2, IL7, OR2W1, NCOR2, ADD3, AGPAT5, HPRT1, BTN2A2, SLC35F5, PRB4, PRMT3, PHF3, DENND4A, H2AC6, CAPN7, NSD3, MRPS31, TAF1, CCDC59, SP4, PJA2, GRIP1, STAG3, NSD1, LYPLA1, SLC12A5, MCOLN3, TMSB10, RESF1, CYP27B1, USP33, SRBD1, DOCK4, FNTA, PPWD1, PTN, KCTD12, MBNL1, TMX1, ZNF671, IFI27, CLCA4, BACH2, MORC3, ITGA4, PAPOLA, EPS15, CSF2RB, OGA, SMNDC1, GABPA, ATG5, BRIP1, CMPK1, CXCL11, PSME1, FRMD4B, CD200, FCN1, NR3C1, CUL2, GZMM, RAP2A, APOL3, N4BP2L2, ZEB2, PTGER4, PHKB, ERO1B, EXOC1, UPF2, RTCA, UBE2L6, ZNF804A, MREG, RNF144A, PUS7L, GPALPP1, MEX3C, ACVR2A, GK, EIF4G3, VPS13C, LY75, IFNA5, CSGALNACT2, METTL4, RPL31, COPS2, EHHADH, GABPB1, SPCS3, ZZZ3, NAP1L3, NRP1, USP1, BMP15, ATXN1, IKZF2, ZFPM2, HNRNPR, DNAJC25, TAP1, SEMA4D, LYST, IFNG, ZNF606, PPAT, CLPX, SLC38A6, RAB30, ATM, DYNLL1, MINDY2, ZNF257, ZNF611, KCNMA1, HIVEP3, ALG6, ITM2A, HLA-C, SAR1B, VAMP7, PLA2G7, SGPP1, PAH, OPA1, NREP, CD3D, SLAMF7, MYNN, TSPYL4, PAQR3, NEK2, SLC20A1, KDM5B, SCYL2, FRG1, CCNT2, TOP2B, PAPSS1, N4BP2L1, BNIP3, SNX3, IGF2BP3, FNBP1, NABP1, SACS, LRRC2, IFNAR2, RSF1, HMGN5, PHF10, SIX1, WAPL, MMD, JAK3, TRIM37, ZNF571, TDP2, WTAP, HAUS3, FCGR2C, TMEM176B, LILRB1, CETP, CAMK2A, SMAD5, DCT, ZPBP, PRIM1, RSRC1, PTP4A2, ATMIN, SV2C, ZNF143, TBC1D15, CIRSR, CMKLR2, RIPOR2, ME1, RNF32, CCDC90B, WSCD1, GPNMB, ZNF180, IQGAP2, NDUFC2, COPB2, ZDHHC14, CDK14, STK4, NEK7, CD180, MARCHF1, MOB1A, MMP12, PRCP, CDKN1B, KIAA0586, MAP3K7, HSP90AA1, DEK, OSBPL8, POSTN, USH1C, BIRC2, UBE2D1, ZNF91, GCH1, ABCA1, DNMT3A, BAZ1A, FBXW7, ANKRA2, CREBBP, LTN1, TMEM59, ITPR1, ZBTB10, SENP6, ARID4B, PANK3, GPR27, PRP4K, DCLRE1C, GOLGA5, CCL3, MED13L, POU3F1, CLEC2B, MTPAP, PKP4, SLC29A3, SETX, GTF2H3, DCP2, ZCCHC8, POMP, DBF4B, SLFN12, CDK8, RSL24D1, SSPN, PMCH, ZNF24, CRMP1, CDH8, BBX, INO80D, DIP2A, SOCS6, PPP2R2B, LY9, NCAM2, MYCBP2, NAB1, SPTA1, TMSB15B, CSF1R, SNX16, ZC3H10, SLC30A1, ZNF799, PCNP, CYP2C18, MAT2B, TCTN2, SMURF2, SUMO2, ZNF146, CTBS, SOX4, RASSF2, EVI5, RNGTT, SLC5A3, PHC3, CDKN2AIP, RPS29, FZD2, ATP2B1, CHML, ZNF85, TNFSF10, SMAD4, RYBP, CLEC10A, RNF6, TNFRSF1B, CD14, MIOS, PRRX1, MED1, PSTPIP2, HELZ, ACVR1, FPGT-TNNI3K, PLEKHA5, SLC25A36, MINPP1, CD226, CXCL10, VRK1, NIPSNAP2, RIPK2, CORO1A, VCPIP1, NBR1, POLB, HDAC9, FEZ2, CACNA2D1, LIMD2, UBA3, MSL2, FRS2, AMPD3, PTGER2, SUB1, BTN3A3, CCNG2, RASA1, MAP4K3, LAIR2, TRAPPC8, REST, TNKS2, POT1, TUSC3, ZBTB1, ASIC1, COLEC10, CLTC, ARMCX3, CIBAR1, SUPT20H, PRKAA1, SLC25A46, TMEM140, LRCH1, HOXA9, SLC30A5, IL27RA, MSH2, CCL16, SPATS2, NOC3L, TPRKB, VCAM1, HTR7, ZBTB6, AOAH, UBQLN2, CBX5, PPP1R12A, SNAP91, LUM, SDHAF3, EOGT, SLC66A3, VEZT, KLRC2, ATF6, QKI, ZNF189, RAD51AP1, UBE2W, CAPRIN1, CISD1, SRSF1, MGAT4A, QRSL1, NUP50, CTCF, CRLF3, GTPBP10, CAAP1, AFF1, ZNF286A, MED28, MYBL1, ZNF304, CPNE3, RASGRP3, DERA, TFG, ANKRD36B, GID4, CMC4, HLA-A, MTMR2, RECQL, PYROXD1, SLC25A24, VOPP1, BCOR, NMD3, TLR6, CDA, GIN1, TNFSF8, CNIH1, AHR, SERPINB4, CDC14A, CHMP2B, CYRIB, PLGRKT, THAP12, TNS3, SRP72, PEX12, KLHL2, NETO2, FCGR2B, VPS26A, PEX3, STAM2, NHLRC2, DENND4C, SLC10A1, INTS13, GATM, IL2RB, ARMCX5, PIAS1, RFX3, USP9X, WDR44, RNF139, LIPA, PCBP2, MTO1, AZI2, TEFM, ADAM28, ELK4, PROX1, ZNF214, ENC1, POGLUT2, SLC2A5, NFYB, WDR11, FZD7, ROCK1, RHOQ, ADAM8, GIT2, ARID4A, CARD8, TERF1, ZNF225, MTAP, ZXDB, ZNF292, ASCL2, GAS2, MAGEA9B, CLOCK, RBM15, ZNF43, DARS1, DR1, ATG12, MANEA, ARB2A, ABI3BP, CXCL9, SLC18A1, RANBP2, SP3, ALKBH1, SUZ12, AFTPH, HS2ST1, CYFIP1, EXOC5, SRSF11, NKG7, TAS2R7, BBS10, HEATR6, GSPT2, SRD5A1, IL18BP, FBXL5, PNRC1, NPTN, CIITA, CCDC88C, ZNF236, POC1B-GALNT4, VAMP5, KRR1, ADA, MED17, DSE, CX3CR1, ZNF329, ZNF350, ELOVL2, PPT1, DCLRE1B, CD3E, SEC24B, PROM1, KIF16B, RAB8B, IFNA13, ZNF217, CYP2C9, POLR1B, POLR2M, UBD, ATG3, IFIH1, CHST11, RBPJ, KDM4C, ZNF230, SNX10, ARHGAP12, MINAR1, CD3G, ARL6IP1, IL17RA, DHRS9, AP5M1, PRDM1, CPSF6, LHFPL2, ARL14, TMOD2, ADGRE2, MGA, RSBN1, EN1, TRIM24, BAG5, VPS4B, EED, EPHA7, SV2B, PKD2, DMXL2, GOLPH3L, PSD3, TXNDC9, MARCKS, CD2, TOPORS, CSTF2, CCR5, FAM3C, ZNF273, GDAP2, GLIPR1, CREBL2, ATG14, MARCHF7, SCAF8, KDSR, DYRK1A, MAN2A1, MAF, YIPF5, GINS1, PAPOLG, JAK2, LRIF1, EDIL3, SYNJ1, CD5, YWHAQ, TMPO, IFT74, KMT2A, CYLD, BCL11B, CGGBP1, AQR, MINDY3, ZFP37, AGPS, FAM169A, CLEC4E, BASP1, ATAD2B, UBL3, RACGAP1, KLHL9, SNCAIP, CYP4F12, LTB, TSPAN5, KLRC4-KLRK1, CASP1, MFHAS1, ELOVL4, FAM124B, RTN1, PPIG, SLC8A1, CPED1, SSB, NEFL, DPYD, EIF5A2, PLEK, CPEB3, GCFC2, CCT4, CHD2, PPP1R17, RFX7, GBP2, WDR47, PRSS23, LEMD3, PLEKHF2, CD28, PADI1, CROCC, CCNE2, PIK3CG, FLG, FANCL, ZNF184, SPP1, RBM12B, RHOH, PRKCB, PAX5, KAT2B, CASQ1, PRPF38B, ADGRA2, LIPT1, RPL30, FBXO22, DYNC1LI1, RAB3GAP2, P2RY10, LBR, OR2J2, RGS10, PTPN7, DSCC1, HLA-B, PIGK, UBE2D2, NKTR, RBMX, GPN3, RPS6KA5, RBMS1, RASGRP1, UBE2V2, UBE4A, TFAP2A, LARP7, NFE2L3, NPAT, KDM5A, CHRNA9, BST2, PAK1, ZNHIT6, CCR7, TOGARAM1, CTSK, IFI16, PARP11, PTPRCAP, TBC1D9, THAP10, GCLM, LINS1, PPP3CB, LMO4, BRAP, FRYL, CTNNA3, SCML2, UPF3B, SATB1, ARPC5, GTF2E1, DNAAF2, CD84, TASOR2, ISL1, DICER1, ECT2, IL10RA, AP1AR, MATK, DPY19L4, SIT1, GIPC2, CCL5, INTS9, LECT2, FBXL4, ASAP2, ZBTB11, SNX27, DBF4, SUMO1, UBE2E1, ZC3H15, PRKACB, TAF5, MTERF3, TSLIG3A, NUP153, ROBO1, TPT1, SP110, PTCD2, KLRB1, STAG1, TNF, TBC1D5, ASCC3, PSMB7, EIF4E, CACYBP, NDP, PDE4B, LAMP5, TRIM22, PPP6R3, MCTP1, BMP2K, KIF20B, HSPH1, PRKAB2, ZNF550, CCR6, TRMT9B, SHLD2, GTPBP8, MORC1, CCR1, ZNF654, RCN1, MAFB, NRN1, CHODL
Column: pgen.1004173.s003.xls-Sarcoidosis-UPREGULATED

Paper: PMC3930576 (part 5 of 9)
